Paper: PMC13508923
Source: Rummagene, which extracts columns of genes from supplementary tables. Genes are given as human symbols even where the study used another organism, and not in the table's order.

Column: v1.xml-Table_4-Unnamed_0
Genes (5): OMD, EED, DMD, CFD, CPD
